Paper: PMC7591747 (part 1 of 2)
Gene lists read by software from the paper's tables and supplementary files (Rummagene). Names were converted to human gene symbols, whatever the organism studied; row order is not kept.

Column: Table_2.xlsx-Sheet1-Target
Caption: of 332 host genes, 311 are found to be targeted by 2,197 human miRNAs (**Supplementary Table S2**)  List of miRNA targeting host genes identified using the miRnet server  Click here for additional data file
Genes (311): AAR2, AASS, AATF, ABCC1, ACAD9, ACADM, ACSL3, ADAM9, ADAMTS1, AGPS, AKAP8, AKAP8L, AKAP9, ALG5, ALG8, ANO6, AP2A2, AP2M1, AP3B1, ARF6, ARL6IP6, ATE1, ATP13A3, ATP1B1, ATP6AP1, ATP6V1A, BAG5, BCKDK, BCS1L, BRD2, BRD4, BZW2, C1orf50, CCDC86, CDK5RAP2, CENPF, CEP112, CEP135, CEP250, CEP350, CEP68, CHMP2A, CHPF, CHPF2, CISD3, CIT, CLCC1, CLIP4, CNTRL, COL6A1, COLGALT1, COMT, COQ8B, CRTC3, CSDE1, CSNK2A2, CUL2, CWC27, CYB5B, CYB5R3, DCAF7, DCAKD, DCTPP1, DDX10, DDX21, DNAJC11, DNAJC19, DNMT1, DPH5, DPY19L1, ECSIT, EDEM3, EIF4E2, EIF4H, ELOB, ELOC, EMC1, ERC1, ERGIC1, ERMP1, ERO1B, ERP44, ETFA, EXOSC2, EXOSC5, EXOSC8, F2RL1, FAM162A, FAM8A1, FAR2, FASTKD5, FBLN5, FBN1, FBN2, FKBP10, FKBP15, FKBP7, FOXRED2, FYCO1, G3BP1, G3BP2, GCC1, GCC2, GDF15, GFER, GGCX, GGH, GHITM, GIGYF2, GLA, GNB1, GNG5, GOLGA2, GOLGA3, GOLGA7, GOLGB1, GORASP1, GPAA1, GPX1, GRIPAP1, GRPEL1, GTF2F2, HDAC2, HEATR3, HECTD1, HMOX1, HOOK1, HS2ST1, HS6ST2, HSBP1, HYOU1, IDE, IL17RA, IMPDH2, INHBE, INTS4, ITGB1, JAKMIP1, LARP1, LARP4B, LMAN2, LOX, MAP7D1, MARK1, MARK2, MARK3, MAT2B, MDN1, MEPCE, MFGE8, MIB1, MIPOL1, MOGS, MOV10, MPHOSPH10, MRPS2, MRPS25, MRPS27, MRPS5, MTCH1, MYCBP2, NARS2, NAT14, NDFIP2, NDUFAF1, NEK9, NEU1, NGDN, NGLY1, NHERF1, NIN, NINL, NLRX1, NOL10, NPC2, NPTX1, NSD2, NUP210, NUP214, NUP54, NUP58, NUP62, NUP98, NUTF2, OS9, PABPC1, PABPC4, PCNT, PCSK6, PDE4DIP, PDZD11, PIGO, PIGS, PITRM1, PKP2, PLAT, PLD3, PLEKHA5, PLEKHF2, PLOD2, PMPCA, PMPCB, POFUT1, POLA1, POLA2, POR, PPIL3, PPT1, PRIM1, PRIM2, PRKACA, PRKAR2A, PRKAR2B, PRRC2B, PSMD8, PTBP2, PTGES2, PVR, QSOX2, RAB10, RAB14, RAB18, RAB1A, RAB2A, RAB5C, RAB7A, RAB8A, RAE1, RALA, RAP1GDS1, RBM28, RBM41, RBX1, RDX, REEP5, RETREG3, RHOA, RNF41, RPL36, RRP9, RTN4, SBNO1, SCAP, SCARB1, SCCPDH, SDF2, SELENOS, SEPSECS, SIGMAR1, SIL1, SIRT5, SLC25A21, SLC27A2, SLC30A6, SLC30A7, SLC30A9, SLC44A2, SLU7, SMOC1, SNIP1, SPART, SRP19, SRP54, SRP72, STC2, STOM, STOML2, SUN2, TAPT1, TARS2, TBCA, TBK1, TBKBP1, TCF12, THTPA, TIMM10, TIMM10B, TIMM29, TIMM8B, TIMM9, TLE1, TLE3, TMED5, TMEM97, TOMM70, TOR1A, TOR1AIP1, TRIM59, TRMT1, TSLIG3A, TUBGCP2, TUBGCP3, TYSND1, UBAP2, UBAP2L, UBXN8, UGGT2, UPF1, USP13, USP54, VPS11, VPS39, WASHC4, WFS1, YIF1A, ZC3H18, ZC3H7A, ZDHHC5, ZNF318, ZNF503, ZYG11B

Column: Table_5.XLSX-24hrSARS_GSE17400-Symbol
Caption: to target HMOX1 and SCRAB1 that interact with the ORF3a and NPS7 virus proteins (**Supplementary Table S5**)  Gene expression data of SARS-CoV and SARS-CoV-2  Click here for additional data file
Genes (1951): AAK1, ABAT, ABCB10, ABCB9, ABHD11, ABI3BP, ABL1, ABLIM1, ABLIM2, ACAA1, ACADM, ACBD6, ACD, ACE2, ACER3, ACO2, ACP6, ACTN2, ACVR2A, ADAM23, ADAMTS15, ADAMTS2, ADAT1, ADCY3, ADD1, ADGRB3, ADGRE1, ADIG, ADO, AFF3, AFG2A, AGA, AGBL5, AGO4, AGPS, AGTR2, AHCTF1, AHNAK, AHNAK2, AIF1L, AJUBA, AK3, AKAP12, AKAP7, AKAP9, AKR1B10, AKR7A2, AKTIP, ALCAM, ALDH16A1, ALDH1L1, ALDH1L2, ALDH3A1, ALDH4A1, ALDH5A1, ALDH6A1, ALDH7A1, ALDOB, ALG14, ALG9, ALKBH6, ALMS1, ALPK1, ALPL, ALYREF, AMER2, AMFR, ANAPC10, ANK3, ANKRA2, ANKRD13A, ANKRD18A, ANKRD44, ANKRD50, ANKRD9, ANKS1B, ANLN, ANP32A, ANP32E, ANPEP, ANTXR2, ANXA11, ANXA13, AP1G2, APBA3, APC, API5, APLP2, APOBEC3B, APOOL, APPBP2, ARHGAP18, ARHGAP19, ARHGAP29, ARHGAP35, ARHGAP42, ARHGEF26, ARHGEF28, ARHGEF9, ARID1B, ARID4A, ARIH1, ARIH2, ARL13B, ARL6IP5, ARMC8, ARMCX4, ARNT, ARPIN, ARRDC3, ARSB, ASB1, ASB12, ASB4, ASB7, ASF1B, ASMTL, ASNS, ASPH, ASPM, ASRGL1, ASXL3, ATAD2, ATE1, ATF2, ATF3, ATF6, ATF7, ATG13, ATG2B, ATL3, ATM, ATOSA, ATP11C, ATP2B1, ATP2C1, ATP5F1D, ATP6V1A, ATP6V1C1, ATP7B, ATP8B1, ATP9A, ATXN1, ATXN1L, ATXN3, AURKA, AURKB, AVL9, AVPR1A, AZGP1, AZI2, B3GNT7, B4GALT3, BACE2, BACH1, BAG1, BAG5, BAX, BBIP1, BBOX1, BBS1, BBS2, BBS9, BCAT1, BCAT2, BCKDHB, BDH2, BDP1, BECN1, BEX1, BEX2, BICD1, BICRAL, BLVRA, BMP10, BMP15, BMP2K, BMP8A, BMPR1B, BNC2, BOLA1, BORCS8, BPTF, BRCA1, BRCA2, BRCC3, BRD3OS, BRD7, BRIP1, BRWD1, BTBD7, BTC, BTG3, BUB1, BUB1B, BUB3, C1QL1, C1RL, C20orf204, C2CD5, CA1, CA12, CA2, CA8, CAB39L, CABLES2, CACNA2D1, CACNG8, CACUL1, CAD, CALCB, CALD1, CALML4, CAMK4, CAMKK2, CAPRIN1, CARHSP1, CARS1, CASD1, CASK, CASP2, CASP8AP2, CAV2, CBFB, CBR4, CBS, CBX1, CBX3, CBX5, CBY2, CC2D1A, CCDC106, CCDC134, CCDC15, CCDC152, CCDC18, CCDC25, CCDC28A, CCDC34, CCDC43, CCDC47, CCDC68, CCDC77, CCDC88A, CCDC91, CCHCR1, CCL20, CCL27, CCNB1, CCNB2, CCNF, CCNG2, CCNYL1, CCSAP, CD109, CD163L1, CD1A, CD1B, CD47, CD69, CD84, CDC14B, CDC16, CDC20, CDC23, CDC25B, CDC25C, CDC40, CDC7, CDCA2, CDCA3, CDCA5, CDCA7L, CDCA8, CDH11, CDH19, CDHR5, CDK1, CDK10, CDK13, CDK15, CDK2, CDK5RAP2, CDT1, CEACAM7, CEBPG, CELF1, CELSR1, CENPC, CENPF, CENPH, CENPM, CENPN, CENPO, CENPU, CENPW, CEP104, CEP120, CEP128, CEP295, CEP55, CEP68, CEP76, CEP78, CEP89, CES2, CFAP73, CFAP91, CFB, CFI, CFLAR, CFTR, CHCHD4, CHCHD7, CHD6, CHEK1, CHERP, CHML, CHMP1B, CHRAC1, CHRNB4, CHST11, CHURC1, CIPC, CIRBP, CIZ1, CKAP2L, CLASP2, CLCA1, CLCC1, CLCN5, CLDN18, CLEC7A, CLN6, CLN8, CLPX, CLSPN, CLTA, CMAS, CNGA3, CNN1, CNOT10, CNOT9, CNTLN, COBLL1, COCH, COL18A1, COL26A1, COL4A4, COL4A5, COLGALT2, COMMD2, COPA, COPRS, COPS6, COQ2, COTL1, COX11, COX15, COX7B, CPD, CPEB2, CPM, CPNE2, CPSF2, CPSF6, CPT1A, CRACD, CRCP, CREBRF, CRIP2, CRIPT, CRISP3, CROCC, CRTAP, CRY1, CRYGN, CSDE1, CSE1L, CSGALNACT2, CSMD3, CSPG5, CSPP1, CSRNP1, CTBP1, CTBP2, CTH, CTIF, CTNNB1, CTSB, CTTNBP2NL, CUBN, CUL2, CUL4A, CUL5, CXCL1, CXCL2, CXCL3, CXCL8, CXXC5, CYCS, CYP19A1, CYP2B6, CYP2C18, CYRIB, CYS1, CYTL1, CYYR1, DAAM1, DAB2, DAZAP1, DBT, DCAF16, DCAF17, DCAKD, DCDC2, DCK, DCPS, DCTD, DCTN4, DCUN1D1, DDC, DDHD2, DDX11, DDX18, DDX27, DDX31, DDX42, DDX43, DDX46, DDX6, DDX60, DELE1, DENND6A, DENR, DEPDC1, DEPDC7, DEPTOR, DGAT2, DGKH, DHFR, DHFR2, DHODH, DHRS11, DHTKD1, DHX16, DHX40, DIAPH1, DICER1, DIP2A, DIRAS3, DIS3, DIS3L, DIS3L2, DKK3, DLGAP5, DLK1, DLX2, DMAC1, DMAC2L, DMAP1, DMXL1, DNAAF1, DNAAF11, DNAAF5, DNAAF6, DNAJB4, DNAJC10, DNAJC14, DNAJC27, DNAJC3, DNAJC9, DNASE1, DNLZ, DNM2, DNMT1, DNPH1, DOCK2, DOCK5, DOCK8, DPYSL3, DR1, DRAM1, DRAM2, DRC2, DRC8, DRD1, DSP, DST, DTL, DTYMK, DUSP1, DUSP10, DUSP16, DUT, DYNC1H1, DYNC2I2, DYNC2LI1, DZIP3, E2F7, E2F8, EBI3, ECPAS, ECT2, EEF1A1, EEF1AKMT2, EEIG2, EFCAB13, EFTUD2, EGR1, EGR2, EGR4, EHBP1L1, EID2B, EIF2AK1, EIF2S1, EIF2S3, EIF3A, EIF3J, EIF4E, EIF4EBP2, EIF5B, ELAVL1, ELAVL4, ELF4, ELK4, ELP3, EMC1, EML1, EML4, ENAH, ENTPD1, ENTPD4, EOGT, EPB41L4A, EPB41L5, EPHA3, EPHA4, EPHA7, EPPK1, EPS15L1, ERBB2, ERCC6L2, ERGIC2, ERI1, ERICH1, ERICH5, ERMP1, ESCO2, ESPL1, ESYT2, ETFB, ETFDH, ETNK1, ETV5, EVA1B, EVL, EWSR1, EXOSC10, EXOSC2, EXOSC6, EXPH5, EXT1, EZH2, F11, F5, FA2H, FAHD1, FAM107B, FAM111B, FAM117B, FAM13B, FAM149A, FAM161A, FAM168A, FAM168B, FAM171A1, FAM199X, FAM204A, FAM228A, FAM53A, FAM76B, FAM81A, FANCD2, FANCG, FANCI, FANCL, FAR1, FARSA, FBRSL1, FBXL20, FBXL8, FBXO11, FBXO21, FBXO3, FBXO31, FBXO32, FBXO44, FBXO5, FBXO9, FCF1, FCRL5, FDX1, FECH, FEN1, FERMT1, FGD4, FGFR2, FGFR3, FGFR4, FGFRL1, FH, FHL5, FIBP, FIGN, FIGNL1, FIP1L1, FKBP15, FLNA, FNDC5, FNIP1, FNIP2, FOS, FOSB, FOSL2, FOXF2, FOXJ2, FOXK1, FOXM1, FOXN3, FOXRED1, FRA10AC1, FRAS1, FRAT2, FREM2, FRS2, FST, FUBP1, FUCA2, FUS, FXR1, FYCO1, FZD2, FZD3, FZD5, G3BP1, G6PC3, GAB1, GABRA3, GABRA6, GAGE1, GAK, GALNT10, GALNT11, GALNT12, GALNT7, GAREM1, GARIN6, GASK1B, GATAD2A, GCAT, GCFC2, GCNA, GDAP1, GDF11, GEM, GFPT1, GGA2, GGCX, GID8, GINS1, GINS3, GINS4, GIPC2, GK5, GLE1, GLUD2, GMCL1, GMDS, GMEB1, GNA11, GNAI1, GNAI3, GNAQ, GNAS, GNB1L, GNB4, GNG7, GNL2, GNL3L, GNRHR, GNS, GOLGB1, GOLM1, GOSR2, GPANK1, GPATCH1, GPATCH2, GPC4, GPM6A, GPNMB, GPRC5A, GPRC5B, GPSM2, GRAMD4, GRB2, GREB1L, GRHL2, GRIN2A, GRM5, GRN, GRTP1, GSAP, GSE1, GSK3B, GSN, GTF2A1, GTF2F2, GTF2H3, GTF2H4, GTPBP1, GTPBP4, GTSE1, GUCA1C, GUF1, GUSB, GYPA, GYPC, H1-6, H2AX, H2AZ1, H2AZ2, HADHA, HAP1, HAT1, HAUS2, HAUS5, HAUS6, HAVCR1, HCRT, HDAC9, HDGFL3, HDHD2, HEATR5B, HECA, HELLS, HERC1, HERC2, HERC6, HERPUD2, HFE, HFM1, HHAT, HHIP, HIBADH, HIP1, HIPK2, HIRIP3, HJURP, HKDC1, HMCES, HMG20B, HMGB1, HMGB2, HMGB3, HMGN5, HNRNPA3, HNRNPD, HNRNPL, HNRNPM, HNRNPU, HNRNPUL2, HOGA1, HOOK1, HOOK3, HP1BP3, HPSE, HRAS, HS2ST1, HSD17B2, HSPA14, HSPA2, HSPA4L, HSPA6, HSPA9, HTATSF1, HYI, ICE2, IDH2, IDH3B, IDH3G, IFI6, IFNB1, IFNL2, IFNLR1, IFT74, IFT80, IFT81, IGF1R, IGF2BP2, IGFBP1, IGFBP5, IKBIP, IKZF3, IL16, IL1A, IL1R1, IL1RAP, IL20, IL20RB, IL32, IL6, IMPA2, IMPACT, INHBA, INPP4A, INPP4B, INTS11, INTS3, INTS7, IPO9, IQGAP2, IQGAP3, IRAK2, IRAK3, IRGQ, IRS1, ISG20L2, ISL2, ITCH, ITGA1, ITGB5, IVNS1ABP, IYD, JAK1, JMY, JPH1, JPH3, JUN, JUNB, JUND, KATNA1, KATNB1, KBTBD6, KBTBD7, KCMF1, KCND3, KCNIP4, KCNJ1, KCNK3, KCNQ2, KCTD3, KCTD5, KCTD9, KDM5A, KDM6B, KDSR, KHK, KHSRP, KIAA0319L, KIAA1191, KIDINS220, KIF11, KIF13B, KIF14, KIF15, KIF18B, KIF1B, KIF20A, KIF20B, KIF22, KIF23, KIF2C, KIF3A, KIF4A, KIFBP, KIR2DL2, KLC1, KLF13, KLF9, KLHDC4, KLHL24, KLHL31, KLHL36, KLHL5, KMO, KMT2D, KMT5B, KNL1, KNTC1, KPNA4, KPNA6, KRCC1, KRIT1, KRT5, KRT7, LACC1, LACTB, LACTB2, LAMA3, LAMA4, LAMB1, LAMB2, LAMP1, LAMP2, LANCL1, LANCL2, LAPTM4B, LARS1, LAS1L, LBR, LCN8, LCOR, LCORL, LDLRAD3, LEMD3, LEO1, LEPROT, LETMD1, LIAS, LIG1, LIMK2, LIN28B, LIPI, LITAF, LIX1L, LLGL1, LMBR1, LMBRD2, LMNB2, LMTK2, LONRF2, LPCAT2, LPGAT1, LPIN1, LPP, LRBA, LRP12, LRP2, LRP8, LRPAP1, LRPPRC, LRRC17, LRRC19, LRRC27, LRRC28, LRRC45, LRRC47, LRRC74A, LRRC8B, LRRFIP1, LSG1, LSM11, LSM5, LTBP3, LY9, LYZ, LZTFL1, MACC1, MACF1, MACO1, MAD1L1, MAD2L1, MAFF, MAGED1, MAGI1, MAML3, MAN1A1, MAN1A2, MAN2A1, MANBAL, MAP3K14, MAP3K20, MAP3K4, MAP3K5, MAP4K4, MAPK1, MAPK12, MAPK1IP1L, MARCKS, MARF1, MARVELD3, MASTL, MAVS, MBD2, MBD4, MBNL3, MBTD1, MBTPS1, MCM10, MCM4, MCM5, MCM7, MCM8, MCM9, MCOLN3, MCTP1, MCUR1, MDGA2, MDM2, MDM4, MED13L, MED14, MED16, MED22, MED23, MED29, MED7, MELK, MELTF, METTL14, METTL21A, METTL6, MFN2, MGA, MGAT4B, MGME1, MIA3, MIB1, MICAL2, MIEF1, MIGA1, MINK1, MIS18A, MIS18BP1, MITD1, MITF, MKI67, MKRN1, MLH3, MLLT3, MME, MMP1, MND1, MNDA, MNS1, MNT, MOB1A, MON1B, MPHOSPH8, MPHOSPH9, MR1, MRE11, MRM2, MROH2A, MRPL19, MRPL30, MRPL42, MRPL47, MRPS16, MRPS30, MRTFA, MRTFB, MSH2, MSI2, MTAP, MTCL1, MTDH, MTERF4, MTFR2, MTHFD2, MTIF2, MTMR4, MTR, MTRF1, MTSS1, MTSS2, MTX3, MUC5B, MUSK, MVB12A, MYBL1, MYBL2, MYCBPAP, MYL1, MYL10, MYO10, MYO1D, MYO1E, MYO1H, MYO5A, MYO6, MYRFL, MYRIP, N4BP2, NAA40, NAA50, NACC2, NADK2, NAGLU, NANS, NAPG, NASP, NBDY, NBEAL1, NBEAL2, NBPF20, NCAM1, NCAPD2, NCAPG, NCAPG2, NCAPH, NCOR1, NCS1, NDC80, NDE1, NDFIP1, NDRG3, NDUFA5, NEB, NEIL3, NEK2, NEK8, NEK9, NEO1, NETO2, NEXMIF, NF2, NFATC2IP, NFKBIA, NFKBID, NHLRC2, NHS, NID1, NIPAL2, NIPAL3, NIPSNAP3A, NLK, NMT1, NOAZFP, NOL3, NOP16, NOSIP, NPAS2, NPAS3, NPAS4, NPAT, NPHP1, NPHP3, NPNT, NR1D2, NR2F2, NR4A1, NR5A2, NRG1, NRG3, NRTN, NSD3, NSF, NSRP1, NT5DC1, NT5DC4, NUCKS1, NUDT15, NUDT16, NUDT21, NUDT5, NUDT7, NUF2, NUMA1, NUP133, NUP155, NUP35, NUP50, NUP62, NUP62CL, NUP85, NUSAP1, NWD2, OAF, OARD1, OBI1, OBSL1, ODF2, ODF2L, OGA, OGFOD1, OGFOD2, OGFRL1, OGT, OIP5, OLFM4, OMD, OPA1, OPRPN, OR1A2, ORAI2, ORC1, ORC6, OSBPL1A, OTUD1, OTUD6B, OXR1, P4HTM, PABIR2, PACRGL, PAGR1, PAIP1, PAIP2, PAK1, PALB2, PALM3, PAPOLA, PAPOLB, PAPPA2, PARP11, PARP2, PAWR, PBK, PBLD, PBRM1, PCBD2, PCDH7, PCGF5, PCK2, PCLAF, PCLO, PCM1, PCMTD2, PCNX1, PCNX2, PCNX4, PCOLCE2, PCSK5, PCYOX1L, PDCD6IP, PDCD7, PDCL, PDGFD, PDHA1, PDHB, PDIA2, PDK1, PDK3, PDS5B, PDSS1, PDXK, PDZD8, PDZK1, PERP, PET117, PEX5L, PEX7, PFKFB2, PGAM2, PGGT1B, PHACTR2, PHACTR3, PHAX, PHC3, PHF20, PHGDH, PHLDB2, PI4KA, PIAS1, PIAS4, PICALM, PIEZO2, PIF1, PIGB, PIGK, PIGW, PIGX, PIGZ, PIK3C3, PITPNA, PITPNM3, PIWIL2, PKP4, PLA2G12A, PLAA, PLAAT1, PLAC8, PLAGL1, PLCB1, PLCB4, PLCL2, PLCXD2, PLEKHA3, PLEKHA6, PLEKHB1, PLEKHH2, PLEKHO1, PLPP2, PLXNA1, PMCH, PMM1, PNKP, PNMA2, PNN, POC1A, POGK, POLD1, POLE, POLI, POLR1A, POLR2B, POU6F2, PPA2, PPCDC, PPFIBP1, PPFIBP2, PPIG, PPL, PPM1A, PPM1B, PPP1R15A, PPP1R16B, PPP1R2, PPP1R21, PPP1R7, PPP2CA, PPP2R5E, PPP3CA, PPP3CB, PPP3CC, PPP6C, PPWD1, PRC1, PRDM1, PRDX5, PRELID2, PRIM1, PRKAA2, PRKAB2, PRKACB, PRKD1, PRKDC, PROM2, PROSER1, PRPF18, PRPF31, PRPF40A, PRPS2, PRR11, PRSS12, PRTFDC1, PRXL2B, PSAP, PSD3, PSIP1, PSMA5, PSMC3IP, PSMD4, PSMF1, PSMG4, PSPC1, PTBP3, PTCD3, PTDSS1, PTGER3, PTGR3, PTP4A1, PTPMT1, PTPN1, PTPN21, PTPN3, PTPRB, PTPRS, PTX3, PUM2, PWP2, PXMP4, QSOX1, R3HDM1, RAB11A, RAB11B, RAB11FIP3, RAB11FIP4, RAB12, RAB22A, RAB27A, RAB27B, RAB28, RAB29, RAB3GAP1, RAB7A, RABEP1, RABEP2, RACGAP1, RAD1, RAD23B, RAD51AP1, RALBP1, RAN, RANBP2, RAPGEF1, RAPGEF5, RAPGEF6, RAPH1, RASAL2, RASEF, RASIP1, RASSF8, RBBP4, RBBP5, RBBP6, RBL1, RBM12, RBM12B, RBM18, RBM26, RBM4, RBM8A, RBPJ, RBPMS, RC3H2, RCAN3, RCBTB1, RCCD1, RCOR3, RDH10, RDH13, RECQL, REL, RELL1, REPS2, RERE, REST, RETREG2, RFC1, RFC2, RFC3, RFC5, RFX7, RFXAP, RHBDD2, RHBDD3, RHNO1, RIMKLA, RIMKLB, RMI1, RMND1, RNASEH1, RNASEH2A, RNF135, RNF141, RNF166, RNF38, RNF41, RNPEP, RNPS1, ROBO1, ROR1, RORA, RPA1, RPE, RPRD1A, RPS11, RPS6KA2, RPS6KA5, RPS6KB1, RPS6KC1, RRAD, RRM1, RRM2, RRP15, RRP36, RSF1, RSRC1, RTF1, RXYLT1, S100A10, SAC3D1, SAE1, SAFB2, SAMD12, SAMD8, SAMM50, SAP18, SAR1A, SAR1B, SARDH, SART1, SASH1, SASS6, SAXO6, SAYSD1, SBNO1, SCAND1, SCARB2, SCIN, SCRN2, SCYL3, SDHAF1, SDHB, SEC14L1, SEC22C, SEC24A, SEC62, SEH1L, SEMA3E, SEPHS1, SEPSECS, SERBP1, SERP2, SERPINB1, SERPINB6, SERPINB9, SERPINE2, SERPING1, SERTAD1, SFI1, SFPQ, SGCB, SGK2, SGMS2, SGO2, SGPP2, SGTB, SH2D3A, SHANK2, SHANK3, SHCBP1, SHMT2, SHTN1, SIN3A, SIRAL2, SIRPA, SIRPG, SKA1, SKA2, SKAP2, SKIC3, SKP2, SLAMF7, SLC10A4, SLC12A2, SLC12A4, SLC15A4, SLC16A5, SLC16A7, SLC16A8, SLC17A1, SLC1A1, SLC20A1, SLC22A12, SLC22A3, SLC25A16, SLC25A30, SLC25A40, SLC25A44, SLC26A1, SLC26A2, SLC2A12, SLC2A9, SLC30A9, SLC35D1, SLC35E3, SLC38A1, SLC39A6, SLC39A8, SLC39A9, SLC41A3, SLC45A4, SLC4A8, SLC5A7, SLC6A19, SLC6A6, SLC7A11, SLC9A3, SLCO4C1, SLFN13, SLFN5, SLIRP, SLITRK2, SLK, SLU7, SMAD2, SMAD5, SMARCA1, SMARCA2, SMARCA4, SMARCA5, SMARCC1, SMARCE1, SMC1A, SMC2, SMC3, SMC4, SMC5, SMCHD1, SMCR8, SMIM26, SMLR1, SMOX, SMURF1, SNRNP25, SNRNP70, SNRPA1, SNTB2, SNX1, SNX5, SOBP, SOCS6, SORBS1, SORCS3, SOSTDC1, SOX10, SOX13, SOX15, SOX6, SP100, SP2, SP8, SPAG5, SPAG9, SPAST, SPATA20, SPATS2L, SPC24, SPC25, SPIN1, SPIN2A, SPIN3, SPIN4, SPIRE1, SPIRE2, SPNS1, SPOPL, SPTBN1, SPTLC1, SRD5A1, SRD5A3, SREBF1, SREBF2, SRGAP1, SRP72, SRRT, SRSF5, SS18, SSRP1, SSTR5, SSX2IP, ST3GAL3, ST6GALNAC1, ST6GALNAC5, STAG2, STAMBPL1, STAU2, STIL, STK11IP, STK35, STK39, STK4, STMN4, STRN, STX17, STX19, STXBP4, STYK1, STYX, SUDS3, SUGP1, SULT1C2, SUMF1, SUPT20H, SUPT6H, SUSD1, SWAP70, SYBU, SYCP2, SYF2, SYK, SYMPK, SYNCRIP, SYNE1, SYNE2, SYNPO2, SYNRG, SYT13, SYT9, SYTL4, TAC1, TACC1, TACC2, TACC3, TACO1, TADA2B, TAF1, TAF1A, TAF5L, TAF9B, TAOK1, TAPBP, TAPBPL, TARS1, TARS3, TBC1D12, TBC1D2B, TBC1D30, TBC1D31, TBC1D8, TBL1XR1, TBL3, TC2N, TCAIM, TCF12, TCF3, TCF7L2, TCP11L2, TEAD4, TECR, TENT5A, TERF1, TEX9, TFDP1, TFDP2, TFPI2, TGOLN2, THAP2, THOC2, THOC6, THOP1, TIAM1, TIMELESS, TIMM13, TIPRL, TK1, TK2, TLCD4, TLE1, TLE4, TLNRD1, TLR3, TM2D3, TM7SF3, TM9SF3, TMC5, TMCC1, TMED5, TMED8, TMED9, TMEFF2, TMEM107, TMEM126B, TMEM129, TMEM135, TMEM150C, TMEM160, TMEM161B, TMEM177, TMEM178B, TMEM182, TMEM209, TMEM213, TMEM222, TMEM231, TMEM237, TMEM245, TMEM259, TMEM33, TMEM39B, TMEM45A, TMEM64, TMEM65, TMEM87A, TMOD3, TMPO, TMX4, TNF, TNFAIP3, TNFAIP6, TNKS, TNR, TNRC6A, TNRC6B, TNRC6C, TOMM20, TOP2A, TOP2B, TOR1A, TOR1AIP2, TP53, TPCN2, TPGS2, TPM1, TPP1, TPP2, TPR, TPRKB, TPSAB1, TPX2, TRAF1, TRAF3IP3, TRAK1, TRAK2, TRAPPC11, TRAPPC12, TRHDE, TRIM14, TRIM36, TRIM59, TRIM8, TRIP13, TSFM, TSLIG3B, TSPAN12, TSR1, TSSK2, TSTD2, TTBK2, TTC19, TTC31, TTC32, TTC39C, TTC6, TTF2, TTL, TUBB6, TUBG1, TUBGCP3, TULP4, TXNDC16, TXNL4A, TYMS, U2AF2, U2SURP, UACA, UBALD2, UBAP2, UBASH3B, UBE2I, UBE2S, UBE2W, UBE3A, UBE3B, UBE4A, UBE4B, UBL3, UBR7, UBXN4, UBXN7, UCHL3, UCHL5, UCKL1, UCP2, UGGT1, UHMK1, ULK3, UMAD1, UNC5A, UNC80, UNG, UPF3A, UPF3B, UQCC5, URI1, USP1, USP13, USP24, USP3, USP48, USP9X, UTP14A, UTP18, UTRN, VAPA, VARS1, VCPIP1, VEZF1, VIM, VMA21, VMA22, VNN1, VPS13A, VPS13B, VPS13C, VPS13D, VPS36, VPS41, VPS4B, VPS51, VRK1, VSIG10L, VTA1, WARS2, WASL, WBP1L, WDFY1, WDFY4, WDHD1, WDR18, WDR20, WDR26, WDR36, WDR38, WDR4, WDR45, WDR5, WDR7, WLS, WNK1, WNT1, WRAP53, WWC1, WWOX, WWP2, XKR4, XPR1, XYLT2, YAP1, YBX3, YIPF3, YLPM1, YPEL1, YTHDC2, YWHAE, YWHAZ, YY1, ZBTB10, ZBTB3, ZBTB4, ZBTB42, ZBTB44, ZC3H10, ZC3H13, ZCCHC7, ZDHHC20, ZFAND5, ZFP36, ZFP90, ZHX3, ZMYM6, ZMYND8, ZNF138, ZNF226, ZNF277, ZNF431, ZNF451, ZNF532, ZNF548, ZNF559, ZNF573, ZNF598, ZNF623, ZNF627, ZNF7, ZNF711, ZNF776, ZNF785, ZNF791, ZNF804B, ZNF805, ZNF81, ZNF814, ZNF850, ZRANB1, ZSCAN5A, ZWINT, ZYG11B
